Paper: PMC8346595
Gene lists read by software from the paper's tables and supplementary files (Rummagene). Names were converted to human gene symbols, whatever the organism studied; row order is not kept.

Column: 41598_2021_95109_MOESM1_ESM.xlsx-Table_S3-Unnamed_2
Caption: the ALL subtypes and between individual samples within a subtype (Fig. 1a, Supplementary Tables **S1**)  Supplementary Information 1
Genes (1049): A1CF, A2ML1, ABCA10, ABCA6, ABCA8, ABCC1, ABCC2, ABCF2, ABI3BP, ABLIM2, ABTB2, ACACB, ACAN, ACBD4, ACER2, ACOD1, ACOX2, ACSL3, ACSS3, ADAM32, ADAMTS10, ADAMTS6, ADAMTSL1, ADAMTSL2, ADAMTSL3, ADARB1, ADCY7, ADCYAP1, ADD2, ADD3, ADGRB2, ADGRF1, ADGRG4, ADGRL2, ADGRL3, ADGRV1, ADK, ADRB3, AFDN, AFF3, AFP, AFTPH, AGAP3, AGBL2, AGPAT5, AHCTF1, AIFM3, AIPL1, AK4, ALDH6A1, ALK, AMER3, AMPH, ANK3, ANKFY1, ANKRA2, ANKRD1, ANKRD13D, ANKRD27, ANO2, ANOS1, ANTXR2, AOX1, APOB, ARFGEF3, ARHGAP20, ARHGAP32, ARHGAP39, ARHGAP45, ARHGEF11, ARID1A, ARID4A, ARRB1, ARSH, ARSJ, ASAP3, ASCC3, ASH2L, ASIC5, ASL, ASTN1, ATAD5, ATG2B, ATP11A, ATP13A3, ATP9B, BACH1, BARX2, BAZ1B, BBOX1, BBS9, BCAM, BCL9, BEND3, BIRC6, BIRC7, BMP10, BOC, BOD1L1, BOLL, BPI, BPTF, BRINP1, BRINP3, BRIP1, BRWD3, C12orf56, C12orf76, C1orf54, C6orf132, CACNA1C, CACNA1D, CACNA1E, CADPS, CADPS2, CALML6, CAMSAP3, CAMTA1, CASP1, CATSPERD, CATSPERE, CCDC110, CCDC148, CCDC150, CCDC171, CCDC178, CCDC180, CCDC22, CCDC82, CCDC88C, CCDC93, CCN2, CCSER2, CD109, CD27, CD300E, CDC25C, CDH11, CDHR2, CDK1, CDK5RAP2, CDX4, CDYL, CELF4, CELF5, CELSR2, CENPT, CEP250, CEP290, CEP350, CEP89, CFAP43, CFAP54, CFAP61, CFAP90, CHAF1B, CHD5, CHD8, CHID1, CHRAC1, CHST11, CIDEA, CIITA, CILP2, CIZ1, CLCA1, CLCN6, CLDN25, CLDN5, CLTC, CMBL, CNKSR3, CNOT1, CNOT3, CNOT4, CNTNAP5, COL12A1, COL13A1, COL14A1, COL18A1, COL1A2, COL27A1, COL4A3, COL4A5, COL6A3, COL6A5, COL7A1, COLEC10, CPE, CPLANE1, CPNE3, CPS1, CPT1A, CPXM2, CRABP1, CRAT, CRB2, CRBN, CREB5, CREBBP, CRISP3, CRP, CSMD1, CSMD2, CSMD3, CSN2, CSPP1, CST6, CYP4B1, CYP4X1, DAAM2, DCAF11, DCAF4L1, DCAF4L2, DCTN3, DCX, DDR1, DDX19A, DENND11, DGKB, DGKG, DHRS2, DISP3, DLG4, DLGAP1, DNAAF8, DNAH12, DNAH17, DNAH2, DNAH3, DNAH7, DNAJC16, DNMT3A, DOCK10, DPYSL3, DQX1, DRC10, DRC3, DRD1, DSCAM, DSCAML1, DSG4, DUSP22, DUSP4, DYNC2I2, DYRK1A, DYSF, DZIP1L, EBF1, ECE1, ECEL1, EEF2, EFEMP2, EGLN1, EGR3, EIF4G3, ELAC2, ELN, EML1, EP300, EPB41L1, EPB41L3, EPB42, EPC1, EPG5, EPHA4, EPHA5, EPHB4, ERCC6L, ESRP2, ESRRG, ETV1, ETV4, ETV6, ETV7, EVPL, EXO1, EXOC3L2, EYS, EZH1, EZH2, F8, F9, FAAH, FAAH2, FADS6, FAM135A, FAM135B, FAM47A, FASN, FAT2, FAT3, FAT4, FBLN1, FBN1, FBN2, FBN3, FBXL4, FBXL8, FBXO31, FBXO38, FBXO6, FBXW5, FBXW7, FCGBP, FCHSD1, FES, FGA, FGG, FHIP1B, FLII, FLOT2, FLT3, FMO5, FMR1, FOXI2, FOXN4, FREM1, FRMD1, FRMD3, FSIP2, FUT5, FZD7, GABRA3, GABRA6, GABRG1, GABRQ, GAD1, GAS2L1, GCGR, GCN1, GDAP1L1, GFPT2, GGA2, GGA3, GGT6, GJA10, GLIS1, GLIS3, GLS, GMPPA, GNA14, GNB1, GOLIM4, GON4L, GORASP1, GPAT2, GPC1, GPC5, GPD2, GPR132, GPR15, GPR19, GPR82, GPRC5C, GPRC6A, GRIA1, GRIA3, GRIA4, GRID1, GRID2, GRIK1, GRIN2C, GRM2, GRM3, GRM7, GSE1, GTF2B, GTPBP2, H3C11, H4C11, H4C6, HACL1, HAGHL, HBD, HCN4, HDAC2, HDAC5, HECW1, HECW2, HELZ, HERC2, HEXA, HFM1, HHIPL2, HHLA1, HIVEP1, HIVEP2, HLTF, HMCN2, HMGB4, HMGCS2, HOMER3, HOOK2, HOXD12, HPS3, HRG, HSPA12B, HSPA14, HSPBAP1, HTR3B, HYDIN, IDH1, IFITM10, IFT122, IGFN1, IGSF11, IGSF9B, IKBKB, IKZF1, IKZF2, IL16, IL1RAP, IL20RA, IL22RA1, IL4R, IL6R, IL7R, IMPG1, IMPG2, INCENP, INPP5A, INPP5E, INSRR, INTS9, IPPK, IQCC, IQSEC2, IRGC, ITGA11, ITGAV, ITGB5, ITPR2, JAK2, JAM2, JPH3, KANK1, KBTBD6, KCNA1, KCNA4, KCNH4, KCNMA1, KCNQ2, KCNQ3, KCTD15, KCTD8, KDM2B, KDM6A, KHDC4, KIAA1217, KIAA1549, KIF13B, KIF18A, KIF21B, KIF5A, KIRREL3, KLF5, KLHL18, KLHL31, KLK12, KMT2D, KMT2E, KMT5C, KPNA4, KRAS, KRT222, KRT84, KRTAP9-2, KY, L1CAM, LAMB1, LAMC1, LAT2, LBX2, LCMT2, LDLR, LGALS3BP, LIN7B, LINGO2, LMNB2, LMO7, LMX1A, LNPK, LRP1B, LRP5, LRRC56, LRRC7, LRRIQ1, LRRN2, LRTM3, LTBP2, LTBP3, MAFG, MAGEC3, MAGEF1, MAGI2, MALRD1, MALT1, MAP1A, MAP2, MAP4K3, MAP4K4, MAP4K5, MAP7D2, MAPK8IP2, MAPT, MARK1, MAST1, MATK, MATN2, MBD5, MCAM, MCM6, MDFI, MEIS2, MERTK, METTL25B, MFAP3L, MGAT5B, MGST2, MICALL1, MIER2, MINAR1, MIOS, MITF, MKRN1, MLEC, MMP19, MOB3C, MOCOS, MORC1, MORC4, MORF4L1, MROH5, MROH8, MSR1, MTF1, MTM1, MTR, MTUS1, MUC16, MUC2, MUC3A, MX1, MYC, MYCN, MYH1, MYH13, MYH2, MYH7, MYH7B, MYO15A, MYO5B, MYOM3, MYRFL, MZF1, NAA35, NAALAD2, NACA, NALF1, NBEA, NCAN, NCKAP1, NCLN, NCOR2, NCR1, NEB, NECAB3, NECTIN3, NEDD4L, NELL1, NETO1, NEU4, NEUROD6, NFASC, NHLRC1, NHS, NIPSNAP1, NKX2-1, NLGN4X, NOD1, NOL4L, NOL7, NOS1, NOTCH1, NOTCH3, NPBWR2, NPHP1, NPHP4, NPR1, NPY2R, NR1H4, NR3C1, NR4A2, NRAS, NRBP2, NRK, NRXN1, NRXN3, NT5C1B, NT5C2, NTMT1, NTN4, NTS, NUP50, NUSAP1, NWD1, OBSL1, OCA2, OLFM1, ONECUT2, OPA1, OR10G8, OR10Q1, OR14A2, OR2A5, OR2D2, OR2Y1, OR4D9, OR4F6, OR51G1, OR52N4, OR8G5, OR8U1, ORAI1, OSBP2, OTOA, OTOG, OTUD7B, OVOL1, PABPC1, PALMD, PARN, PARP2, PAX5, PAX8, PBDC1, PCBD1, PCDH15, PCDH19, PCDHA12, PCDHA3, PCDHAC2, PCDHGC3, PCED1B, PCF11, PCK1, PCLO, PCNT, PCOLCE2, PCSK2, PDE1B, PDE5A, PDLIM7, PDS5B, PELO, PENK, PER2, PEX6, PF4V1, PHF20L1, PHF21A, PI4KA, PIF1, PIK3C2G, PIK3C3, PIK3CA, PIP4P1, PKD1L1, PKD1L2, PKHD1, PLA1A, PLA2G4C, PLA2R1, PLAA, PLCB3, PLCE1, PLCH1, PLD2, PLEK2, PLG, PLOD3, PLXNA3, PLXNB2, PMEL, PNISR, PNLIPRP1, PNOC, PNPLA2, PNPLA6, POF1B, POMT1, PON1, POT1, PPA2, PPL, PPME1, PPP1R13L, PPP1R1B, PPP1R3G, PPP3R2, PPP6R3, PRDM14, PRDM2, PRDM6, PRDM8, PRDX1, PREX1, PREX2, PRKAG3, PRKCE, PRPS1, PRR15L, PRSS35, PRUNE2, PTCHD4, PTEN, PTGDR, PTGFR, PTH2R, PTN, PTPN11, PTPRM, PTPRS, PUSL1, PXMP2, PYGB, PYGM, QPRT, QRICH2, RAB24, RAB27A, RABL6, RAD21, RAD54B, RAF1, RALGAPA1, RALGAPB, RASGRF1, RBM18, RBM26, RBM33, RBM39, RDH16, RDH5, REC8, REEP6, REV3L, REXO4, RFX2, RGN, RHBDD2, RIMS1, RING1, RIT1, RLIG1, RNASE1, RNF151, RNF213, RNF40, RO60, ROBO2, ROBO3, ROR1, RP1, RPGRIP1L, RPS4X, RPS6KA1, RPS6KC1, RPS6KL1, RRM2, RSPO1, RSPO4, RSPRY1, RXRB, RYR1, RYR2, SACK1E, SARDH, SASH1, SAV1, SBNO1, SCAP, SCG5, SCML1, SCN11A, SCN5A, SCN7A, SEC14L3, SEC14L4, SEC16A, SEC24B, SEC61A2, SEMA3B, SEMA4C, SEMA6D, SERPINA4, SERPIND1, SETBP1, SETD1B, SETD2, SF3A3, SFTPA1, SFTPD, SH2B3, SH3BP4, SH3PXD2A, SHANK2, SHF, SHROOM4, SLC20A2, SLC24A3, SLC25A18, SLC25A23, SLC25A32, SLC26A9, SLC27A6, SLC28A2, SLC30A8, SLC38A1, SLC38A5, SLC39A14, SLC3A1, SLC44A5, SLC45A1, SLC47A1, SLC49A3, SLC52A2, SLC6A5, SLC7A14, SLC7A9, SLC9D1, SLITRK3, SLITRK4, SLK, SMC1A, SMC1B, SMC3, SMG6, SMG7, SNED1, SNX15, SNX33, SNX8, SNX9, SPEF2, SPEG, SPHK2, SPHKAP, SPI1, SPINDOC, SPINT2, SPOP, SPRR2E, SPTB, SQLE, SRGAP3, SRMS, SSBP2, SSH2, SSRP1, ST18, ST6GALNAC3, STAB1, STAP2, STARD9, STEAP3, STK32A, STRAP, STT3A, STT3B, STXBP5, SUPT6H, SUSD4, SVEP1, SVIL, SVOP, SYK, SYNE1, SYNM, SYNPR, SYT3, TACC2, TACR3, TAF1, TAGAP, TBC1D12, TBC1D13, TBC1D2B, TBC1D30, TBL1XR1, TBL1Y, TBPL2, TBX15, TCEAL4, TCF21, TCHH, TCTN3, TDRD15, TEKT2, TEKT5, TENM2, TENM3, TEX14, TF, TFAP2A, TFR2, TGFB1, TH, THOC2, THRAP3, THUMPD1, TIE1, TKTL1, TLCD5, TLE6, TLN2, TM4SF5, TM7SF3, TM9SF1, TMEM151B, TMEM163, TMEM179, TMEM198, TMEM201, TMEM229B, TMEM232, TMEM247, TMEM252, TMEM41B, TMEM86A, TMF1, TMPPE, TMPRSS7, TMT1B, TNIK, TNIP3, TNNT3, TOGARAM1, TP53BP1, TPGS2, TRABD, TRABD2A, TRAPPC14, TRARG1, TRIM17, TRIM3, TRIM32, TRIM59, TRIM71, TRIP6, TRPA1, TRPM1, TRPM3, TSC1, TSHZ2, TSKU, TSPEAR, TSPOAP1, TTBK1, TTBK2, TTC13, TTC16, TTC17, TTL, TTLL2, TTN, TTYH1, TUT4, TXNIP, U2AF2, UBA2, UBAP1, UBE2V2, UBE3A, UBR3, UBR4, UFC1, UGGT1, UNKL, UPF1, URB1, USF3, USH1C, USH2A, USHBP1, USP28, USP32, USP34, USP45, USP7, USP9X, UTP25, VAC14, VASN, VCP, VIPR2, VN1R4, VPS16, VRTN, VWDE, WDHD1, WDR17, WDR3, WDR87, WDTC1, WNT5A, WSB2, WWC1, XPOT, XRCC3, YAP1, YIPF2, YTHDC1, ZAR1L, ZBTB17, ZBTB41, ZC3H12C, ZC3H18, ZDHHC1, ZDHHC5, ZFHX3, ZFHX4, ZFYVE26, ZNF185, ZNF202, ZNF213, ZNF236, ZNF283, ZNF32, ZNF326, ZNF384, ZNF408, ZNF438, ZNF462, ZNF485, ZNF534, ZNF543, ZNF584, ZNF638, ZNF697, ZNF774, ZNF777, ZP4, ZRANB1, ZSCAN5A, ZSWIM4, ZSWIM6, ZYG11A

Column: 41598_2021_95109_MOESM1_ESM.xlsx-Table_S3-Unnamed_18
Caption: the ALL subtypes and between individual samples within a subtype (Fig. 1a, Supplementary Tables **S1**)  Supplementary Information 1
Genes (1046): A1CF, A2ML1, ABCA10, ABCA6, ABCA8, ABCC1, ABCC2, ABCF2, ABI3BP, ABLIM2, ABTB2, ACACB, ACAN, ACBD4, ACER2, ACOD1, ACOX2, ACSL3, ACSS3, ADAM32, ADAMTS10, ADAMTS6, ADAMTSL1, ADAMTSL2, ADAMTSL3, ADARB1, ADCY7, ADCYAP1, ADD2, ADD3, ADGRB2, ADGRF1, ADGRG4, ADGRL2, ADGRL3, ADGRV1, ADK, ADRB3, AFDN, AFF3, AFP, AFTPH, AGAP3, AGBL2, AGPAT5, AHCTF1, AIFM3, AIPL1, AK4, ALDH6A1, ALK, AMER3, AMPH, ANK3, ANKFY1, ANKRA2, ANKRD1, ANKRD13D, ANKRD27, ANO2, ANOS1, ANTXR2, AOX1, APOB, ARFGEF3, ARHGAP20, ARHGAP32, ARHGAP39, ARHGAP45, ARHGEF11, ARID1A, ARID4A, ARRB1, ARSH, ARSJ, ASAP3, ASCC3, ASH2L, ASIC5, ASL, ASTN1, ATAD5, ATG2B, ATP11A, ATP13A3, ATP9B, BACH1, BARX2, BAZ1B, BBOX1, BBS9, BCAM, BCL9, BEND3, BIRC6, BIRC7, BMP10, BOC, BOD1L1, BOLL, BPI, BPTF, BRINP1, BRINP3, BRIP1, BRWD3, C12orf56, C12orf76, C1orf54, C6orf132, CACNA1C, CACNA1D, CACNA1E, CADPS, CADPS2, CALML6, CAMSAP3, CAMTA1, CASP1, CATSPERD, CATSPERE, CBLIF, CCDC110, CCDC148, CCDC150, CCDC171, CCDC178, CCDC180, CCDC22, CCDC82, CCDC88C, CCDC93, CCN2, CCSER2, CD109, CD27, CD300E, CDC25C, CDH11, CDHR2, CDK1, CDK5RAP2, CDX4, CDYL, CELF4, CELF5, CELSR2, CENPT, CEP250, CEP290, CEP350, CEP89, CFAP43, CFAP54, CFAP61, CFAP90, CHAF1B, CHD5, CHD8, CHID1, CHRAC1, CHST11, CIDEA, CIITA, CILP2, CIZ1, CLCA1, CLCN6, CLDN25, CLDN5, CLTC, CMBL, CNKSR3, CNOT1, CNOT3, CNOT4, CNTNAP5, COL12A1, COL13A1, COL14A1, COL18A1, COL1A2, COL27A1, COL4A3, COL4A5, COL6A3, COL6A5, COL7A1, COLEC10, CPE, CPLANE1, CPNE3, CPS1, CPT1A, CPXM2, CRABP1, CRAT, CRB2, CRBN, CREB5, CREBBP, CRISP3, CRP, CSMD1, CSMD2, CSMD3, CSN2, CSPP1, CST6, CYP4B1, CYP4X1, DAAM2, DCAF11, DCAF4L1, DCAF4L2, DCTN3, DCX, DDR1, DDX19A, DENND11, DGKB, DGKG, DHRS2, DISP3, DLG4, DLGAP1, DNAAF8, DNAH12, DNAH17, DNAH2, DNAH3, DNAH7, DNAJC16, DNMT3A, DOCK10, DPYSL3, DQX1, DRC10, DRC3, DRD1, DSCAM, DSCAML1, DSG4, DUSP22, DUSP4, DYNC2I2, DYRK1A, DYSF, DZIP1L, EBF1, ECE1, ECEL1, EEF2, EFEMP2, EGLN1, EGR3, EIF4G3, ELAC2, ELN, EML1, EP300, EPB41L1, EPB41L3, EPB42, EPC1, EPG5, EPHA4, EPHA5, EPHB4, ERCC6L, ESRP2, ESRRG, ETV1, ETV4, ETV6, ETV7, EVPL, EXO1, EYS, EZH1, EZH2, F8, F9, FAAH, FAAH2, FADS6, FAM135A, FAM135B, FAM47A, FASN, FAT2, FAT3, FAT4, FBLN1, FBN1, FBN2, FBN3, FBXL4, FBXL8, FBXO31, FBXO38, FBXO6, FBXW5, FBXW7, FCHSD1, FES, FGA, FGG, FHIP1B, FLII, FLOT2, FLT3, FMO5, FMR1, FOXI2, FOXN4, FREM1, FRMD1, FRMD3, FSIP2, FUT5, FZD7, GABRA3, GABRA6, GABRG1, GAD1, GARS1, GAS2L1, GCGR, GCN1, GDAP1L1, GFPT2, GGA2, GGA3, GGT6, GJA10, GLIS1, GLIS3, GLS, GMPPA, GNA14, GNB1, GOLIM4, GON4L, GORASP1, GPAT2, GPC1, GPC5, GPD2, GPR132, GPR15, GPR19, GPR82, GPRC5C, GPRC6A, GRIA1, GRIA3, GRIA4, GRID1, GRID2, GRIK1, GRIN2C, GRM2, GRM3, GRM7, GSE1, GTF2B, GTPBP2, H4C11, HACL1, HAGHL, HBD, HCN4, HDAC2, HDAC5, HECW1, HECW2, HELZ, HERC2, HEXA, HFM1, HHIPL2, HHLA1, HIVEP1, HIVEP2, HLTF, HMCN2, HMGB4, HMGCS2, HOMER3, HOOK2, HOXD12, HPS3, HRG, HSPA12B, HSPA14, HSPBAP1, HTR3B, HYDIN, IDH1, IFITM10, IFT122, IGFN1, IGSF11, IGSF9B, IKBKB, IKZF1, IKZF2, IL16, IL1RAP, IL20RA, IL22RA1, IL4R, IL6R, IL7R, IMPG1, IMPG2, INCENP, INPP5A, INPP5E, INSRR, INTS9, IPPK, IQCC, IQSEC2, IRGC, ITGA11, ITGAV, ITGB5, ITPR2, JAK2, JAM2, JPH3, KANK1, KAT14, KBTBD6, KCNA1, KCNA4, KCNH4, KCNMA1, KCNQ2, KCNQ3, KCTD15, KCTD8, KDM2B, KDM6A, KHDC4, KIAA1217, KIAA1549, KIF13B, KIF18A, KIF21B, KIF5A, KIRREL3, KLF5, KLHL18, KLHL31, KLK12, KMT2D, KMT2E, KMT5C, KPNA4, KRAS, KRT222, KRT84, KRTAP9-2, KY, L1CAM, LAMB1, LAMC1, LAT2, LBX2, LCMT2, LDLR, LGALS3BP, LIN7B, LINGO2, LMNB2, LMO7, LMX1A, LNPK, LRP1B, LRP5, LRRC56, LRRC7, LRRIQ1, LRRN2, LRTM3, LTBP2, LTBP3, MAFG, MAGEC3, MAGEF1, MAGI2, MALRD1, MALT1, MAP1A, MAP2, MAP4K3, MAP4K4, MAP4K5, MAP7D2, MAPK8IP2, MAPT, MARK1, MAST1, MATK, MATN2, MBD5, MCAM, MCM6, MDFI, MEIS2, MERTK, METTL25B, MFAP3L, MGAT5B, MGST2, MICALL1, MIER2, MINAR1, MIOS, MITF, MKRN1, MLEC, MMP19, MOB3C, MOCOS, MORC1, MORC4, MORF4L1, MROH5, MROH8, MSR1, MTF1, MTM1, MTR, MTUS1, MUC16, MUC2, MUC3A, MX1, MYC, MYCN, MYH1, MYH13, MYH2, MYH7, MYH7B, MYO15A, MYO5B, MYOM3, MYRFL, MZF1, NAA35, NAALAD2, NACA, NALF1, NBEA, NCAN, NCKAP1, NCLN, NCOR2, NCR1, NEB, NECAB3, NECTIN3, NEDD4L, NELL1, NETO1, NEU4, NEUROD6, NFASC, NHLRC1, NHS, NIPSNAP1, NKX2-1, NLGN4X, NOD1, NOL4L, NOL7, NOS1, NOTCH1, NOTCH3, NPBWR2, NPHP1, NPHP4, NPR1, NPY2R, NR1H4, NR3C1, NR4A2, NRAS, NRBP2, NRK, NRXN1, NRXN3, NT5C1B, NT5C2, NTMT1, NTN4, NTS, NUP50, NUSAP1, NWD1, OBSL1, OCA2, OLFM1, ONECUT2, OPA1, OR10G8, OR10Q1, OR14A2, OR2A5, OR2D2, OR2Y1, OR4D9, OR4F6, OR52N4, OR8G5, OR8U1, OSBP2, OTOA, OTOG, OVOL1, PABPC1, PALMD, PARN, PARP2, PAX5, PAX8, PBDC1, PCBD1, PCDH15, PCDH19, PCDHA12, PCDHA3, PCDHAC2, PCDHGC3, PCED1B, PCF11, PCK1, PCLO, PCNT, PCOLCE2, PCSK2, PDE1B, PDE5A, PDLIM7, PDS5B, PDXP, PELO, PENK, PER2, PEX6, PF4V1, PHF20L1, PHF21A, PI4KA, PIF1, PIK3C2G, PIK3C3, PIK3CA, PIP4P1, PKD1L1, PKD1L2, PKHD1, PLA1A, PLA2G4C, PLA2R1, PLAA, PLCB3, PLCE1, PLCH1, PLD2, PLEK2, PLG, PLOD3, PLXNA3, PLXNB2, PMEL, PNISR, PNLIPRP1, PNOC, PNPLA2, PNPLA6, POF1B, POMT1, PON1, POT1, PPA2, PPL, PPME1, PPP1R13L, PPP1R1B, PPP1R3G, PPP3R2, PPP6R3, PRDM14, PRDM2, PRDM6, PRDM8, PRDX1, PREX1, PREX2, PRKAG3, PRKCE, PRPS1, PRR15L, PRR36, PRSS35, PRUNE2, PTCHD4, PTEN, PTGDR, PTGFR, PTH2R, PTN, PTPN11, PTPRM, PTPRS, PUSL1, PXMP2, PYGB, PYGM, QPRT, QRICH2, RAB24, RAB27A, RABL6, RAD21, RAD54B, RAF1, RALGAPA1, RALGAPB, RASGRF1, RBM18, RBM26, RBM33, RBM39, RDH16, RDH5, REC8, REEP6, REV3L, REXO4, RFX2, RGN, RHBDD2, RIMS1, RING1, RIT1, RLIG1, RNASE1, RNF151, RNF213, RNF40, RO60, ROBO2, ROBO3, ROR1, RP1, RPGRIP1L, RPS4X, RPS6KA1, RPS6KC1, RPS6KL1, RRM2, RSPO1, RSPO4, RSPRY1, RXRB, RYR1, RYR2, SACK1E, SARDH, SASH1, SAV1, SBNO1, SCAP, SCG5, SCML1, SCN11A, SCN5A, SCN7A, SEC14L3, SEC14L4, SEC16A, SEC24B, SEC61A2, SEMA3B, SEMA4C, SEMA6D, SERPINA4, SERPIND1, SETBP1, SETD1B, SETD2, SF3A3, SFTPA1, SFTPD, SH2B3, SH3BP4, SH3PXD2A, SHANK2, SHF, SHROOM4, SLC20A2, SLC24A3, SLC25A18, SLC25A23, SLC25A32, SLC26A9, SLC27A6, SLC28A2, SLC30A8, SLC38A1, SLC38A5, SLC39A14, SLC3A1, SLC44A5, SLC45A1, SLC47A1, SLC49A3, SLC52A2, SLC6A5, SLC7A14, SLC7A9, SLC9D1, SLITRK3, SLITRK4, SLK, SMC1A, SMC1B, SMC3, SMG6, SMG7, SNED1, SNX15, SNX33, SNX8, SNX9, SPEF2, SPEG, SPHK2, SPHKAP, SPI1, SPINDOC, SPINT2, SPOP, SPRR2E, SPTB, SQLE, SRGAP3, SRMS, SSBP2, SSH2, SSRP1, ST18, ST6GALNAC3, STAB1, STAP2, STARD9, STEAP3, STK32A, STRAP, STT3A, STT3B, STXBP5, STYXL2, SUPT6H, SUSD4, SVEP1, SVIL, SVOP, SYK, SYNE1, SYNM, SYNPR, SYT3, TACC2, TACR3, TAF1, TAGAP, TBC1D12, TBC1D13, TBC1D2B, TBC1D30, TBL1XR1, TBL1Y, TBPL2, TBX15, TCEAL4, TCF21, TCHH, TCTN3, TDRD15, TEKT2, TEKT5, TENM2, TENM3, TEX14, TEX51, TF, TFAP2A, TFR2, TGFB1, TH, THOC2, THRAP3, THUMPD1, TIE1, TKTL1, TLCD5, TLE6, TLN2, TM4SF5, TM7SF3, TM9SF1, TMEM151B, TMEM163, TMEM179, TMEM198, TMEM201, TMEM229B, TMEM232, TMEM252, TMEM41B, TMEM86A, TMF1, TMPPE, TMPRSS7, TMT1B, TNIK, TNIP3, TNNT3, TOGARAM1, TP53BP1, TPGS2, TRABD, TRABD2A, TRAPPC14, TRARG1, TRIM17, TRIM3, TRIM32, TRIM59, TRIM71, TRIP6, TRPA1, TRPM1, TRPM3, TSC1, TSHZ2, TSKU, TSPEAR, TSPOAP1, TTBK1, TTBK2, TTC13, TTC16, TTC17, TTL, TTLL2, TTN, TTYH1, TUT4, U2AF2, UBA2, UBAP1, UBE2V2, UBE3A, UBR3, UBR4, UFC1, UGGT1, UNKL, UPF1, URB1, USF3, USH1C, USH2A, USHBP1, USP28, USP32, USP34, USP45, USP7, USP9X, UTP25, VAC14, VASN, VCP, VIPR2, VN1R4, VPS16, VRTN, VWDE, WDHD1, WDR17, WDR3, WDR87, WDTC1, WNT5A, WSB2, WWC1, XPOT, XRCC3, YAP1, YIPF2, YTHDC1, ZAR1L, ZBTB17, ZBTB41, ZC3H12C, ZC3H18, ZDHHC1, ZDHHC5, ZFHX3, ZFHX4, ZFYVE26, ZNF185, ZNF202, ZNF213, ZNF236, ZNF283, ZNF32, ZNF326, ZNF384, ZNF408, ZNF438, ZNF462, ZNF485, ZNF534, ZNF543, ZNF584, ZNF638, ZNF697, ZNF774, ZNF777, ZP4, ZRANB1, ZSCAN5A, ZSWIM4, ZSWIM6, ZYG11A

Column: 41598_2021_95109_MOESM1_ESM.xlsx-Table_S4-Unnamed_14
Caption: the ALL subtypes and between individual samples within a subtype (Fig. 1a, Supplementary Tables **S1**)  Supplementary Information 1
Genes (6): CHRAC1, CSK, GATAD2B, MSI2, MYO9A, PALM2AKAP2
